Paper: PMC4719336
Gene lists read by software from the paper's tables and supplementary files (Rummagene). Names were converted to human gene symbols, whatever the organism studied; row order is not kept.

Column: 12864_2016_2365_MOESM4_ESM.xlsx-10k-Target_gene_name
Genes (726): CATSPERQ, ATP2C2, CCN2, WDR6, ARHGEF15, CDH10, CXXC4, PRSS36, KLHL7, FKBP9, CARNS1, SEMA6A, SNAP25, INTU, SLC3A2, RIC1, RARA, SLCO3A1, CPT1B, SLC8A2, ARSB, NPAS2, SCN5A, ZNF558, WDR75, EAPP, TSC22D4, PDE7A, TNRC18, MT2A, SDHB, USP20, TNS1, BAIAP2L1, GAREM1, SHISA6, POLM, FABP2, DCAF10, NPR3, HMGA1, TMTC2, HRH1, GOLM2, GLRX5, HRAS, GALNT16, ARHGEF38, MRPL44, APBA1, SH2B1, DPM3, SLC25A35, GTF2F1, FER, THY1, TRUB1, HNMT, DDX4, DLL1, ALDH7A1, ENPP1, SF3A3, LDLRAD3, USP2, MAMDC4, MYOZ2, SAMD12, SPRYD7, SIGLEC12, SHC3, MFAP4, GPR19, FRY, EXOC6B, PNMA8A, MALT1, C1QTNF2, ME2, MRPL40, NPHP1, PAN2, FAM174A, CEP164, WDR74, VAV3, NEURL1B, GHRL, SPRED2, TNFRSF13B, HOXC10, DALRD3, PRRX1, UBE2S, PARD3B, KCTD9, TAPBP, PON2, WWOX, MYO19, CDK6, SLC35A3, SLC4A4, PNKD, ZNF536, GRHL3, SLC25A31, DPP7, ALOXE3, PPP2R5E, HOXC9, IGLON5, IPMK, SNX16, SPIRE2, CORO1B, SCGB1A1, CKS2, ANO1, TRHDE, PTPN14, GIPC3, PPRC1, ADCK2, NEDD4L, VEZF1, FGFBP1, ZNF362, MXRA7, TBC1D8, LRIG3, SMYD3, VAPB, ACAP1, SPDEF, BASP1, SLC2A6, IMMP2L, TMX2, SMARCC2, PEX12, ZFHX3, MMP8, IQCN, TP73, FBXL6, U2AF2, SBF2, TUFM, ERI1, ST3GAL5, CH25H, HOXD3, DNAJB1, FHIT, CDKN2D, FOXP3, MYD88, PACSIN1, SNAI2, EFNA1, RNF175, SLC38A9, ADIPOR1, IBA57, EPB41L4A, CFL1, NINJ1, KMT5A, NRXN1, TNFRSF11B, PDE3A, THBS4, HSP90AB1, PRR3, MICU2, FOXN3, PNPT1, MITF, GPR3, ANKS1A, SUGT1, HOXD1, CUEDC2, PER1, PIGW, ESAM, MIB1, LETMD1, LENG8, USP22, PGAP4, EHBP1L1, METTL25, TCEANC, THYN1, EXOSC9, KIF9, TAFA2, FBXL15, HMG20B, RBM45, ASIP, ZNF827, CAST, GGA1, USP42, FZD5, LRRC72, ST3GAL4, CHMP4C, HNRNPU, TCP11, NCOA2, SLC10A3, CA12, HRH2, TRIM13, EIF5, KIAA1614, ARSJ, CAPNS1, CAMKV, MUL1, KCTD21, CDC73, CNTNAP1, LRRC56, NOS1AP, GNPDA2, CCSER2, CDS1, ACAA1, SLC23A2, NPAT, NSRP1, ABCC6, SLC35B2, CMIP, TMTC1, ALG13, IER2, SLFN14, INTS12, EPHA1, CDH24, TNN, FBXO17, SEC14L1, FBXL12, MUS81, VSIG2, NMT1, KLHL29, RALA, ACSL1, MYO3B, ZSCAN22, SARAF, UBA6, FAM120C, ZNRD2, CEP152, NRP1, NR3C2, MAN1B1, PPY, SSBP3, ANPEP, SFR1, CCBE1, MFSD12, KCNIP1, ISOC2, SECISBP2, CD248, SH3BP1, RNF10, RTKN2, PAK1IP1, WDFY1, TMEM256, RPS2, ANKAR, SUSD4, COQ5, TRAIP, EGFL8, AFF1, WDR48, CRPPA, SRGAP1, RAB4A, GLI3, ATM, KLHL12, CCR3, RPP40, SNRK, DTD2, LENG1, CCR10, PDCD1LG2, DOCK6, PRR16, SIPA1L3, TFR2, FABP5, TSC22D1, PSMB5, BNC1, RIN2, PPEF2, TLK1, KCMF1, VIM, NTRK2, KRABD2, MTHFD2L, PIK3C3, LAG3, MEIS3, ALMS1, CCDC88C, SCIN, AUP1, AP2B1, AFF3, THOC7, R3HDM1, ANTXR1, IMPDH2, TOP1, SMAD6, STAT2, ANK1, SSC4D, GABBR2, PRSS8, ZXDC, SMC1A, MYF5, ARMCX2, SAMD10, EFEMP1, ARK2C, FBXO24, GGNBP2, PARP8, NOCT, PHACTR4, TUBA1A, GPBAR1, NRDC, DRC2, PDXDC1, PHF21A, CFAP70, GATA3, GKN1, TMC2, CCDC9, CNPY2, FAM89B, ATRNL1, MAP2K3, LMO2, CDS2, ARPC2, HSPA2, FTO, PTPRG, ELF2, GPC3, TSNAX, PON3, SLC6A4, LARGE2, RPS6KA2, SIGLEC8, KAT6B, BIN3, ZNF235, NNAT, KRT78, OSGEPL1, NETO1, PDGFRB, CEP89, DLC1, PCOLCE, PPP4R3B, PIP5K1B, SLC38A8, NALF1, AKAP13, MEX3A, CCDC51, TCF4, RAB9A, SYNPO2, MOSPD3, AKAP10, HOXC12, NDUFB10, FKBP11, ZDHHC17, EEF1AKMT1, EML6, HHIP, RUVBL1, DOCK3, AEBP1, EMC1, F3, JAM3, SLC29A1, LMTK3, ARHGAP24, SLIT3, MCPH1, MYF6, MED19, CHIC1, CHKB, KIF6, RBM15B, BRI3, CNMD, COL5A2, MAGI1, BAALC, RBMS3, SP1, LAMB3, TENM2, KAT8, CACNA1A, TNFRSF17, OSBPL3, RPS16, MMUT, NHSL2, PDP1, CDK14, TMEM247, GET3, GUF1, CNOT3, LSMEM2, HOXC13, EPS15, PSD, FZD1, RPL3L, PRPF39, A1BG, NYAP1, RAB11FIP2, ENTPD1, ATXN2L, ARAP2, GRM4, TMEM244, PDE5A, ENKUR, PMS2, ARRDC1, DDR1, DTNA, NAPG, ATP13A2, CCN1, EIF3B, KLHDC10, MORC2, UBR2, SIGLEC6, GRAMD2A, ANO10, NUF2, IL23A, FADD, PLA2G4E, ZNF768, FOCAD, UBL5, CDC42BPG, CRIP3, PPAN, HTRA2, ZEB1, ZNRF3, ZCCHC7, MAN2A1, NAT1, USP53, LDB1, ICA1, ABITRAM, SAP30, ZNF597, HS2ST1, ADRB1, CCDC85C, ADAMTS6, ELP1, ERCC6L2, INSIG2, OLA1, GORASP2, UAP1L1, TP53INP1, ACOT7, G3BP1, GOLGA7B, ATRIP, GIN1, TMCO1, NOL10, EPDR1, HOXC11, BEAN1, UTRN, TMEM254, ST6GALNAC3, VDR, CLPP, FAT1, PKM, TKT, UTP3, VPS26B, CELF1, NECAB2, AMMECR1, FBXL17, LOXL3, PLXNB2, ACAD8, UBE2K, CDC50B, UBE2L6, ITGAL, PSPN, NR6A1, SNX32, P2RY11, FHDC1, MTFR1, EBF1, TEX14, TWIST1, MCMDC2, CDCA2, FANCA, PUM3, PRPF6, CHSY1, SLC47A1, BCAS1, LYPLAL1, LIPA, NLGN3, NEIL3, SLC43A1, NAV3, SCMH1, IRF2, LEPROTL1, ATG4D, NFIA, KCNMA1, KLC4, CIBAR1, PRKG1, EN1, TNPO2, SEC24B, PPT2, EIF3G, KDM5C, TJP1, APBA2, MXRA8, LOXHD1, ACO1, FOXO1, AAMP, PSMB11, INTS14, PPP1R36, SIGLEC5, RAB26, SLC38A2, SH3RF3, PSD3, RNF151, CHD3, PRRT1, MLLT10, MEF2D, ZKSCAN2, ADAMTS17, CYTH2, KLF9, TMEM164, RBFOX2, MATN2, LHFPL3, MED12, VPS50, DOK1, ZNF236, AIMP2, IFT88, MTMR3, SFRP4, ZNF160, ZNF274, RPL31, DMRT2, SMTN, WASF2, PSMG3, KLHL5, TIAM2, TFIP11, STOM, USP35, MAPK8IP2, GNL1, STX10, PSMA5, MS4A5, ZBTB1, ADGRL2, EZH2, DCBLD1, KDM2A, QRICH1, SLC41A3, TGFBRAP1, TRAF7, SP7, MANF, ANKRD61, FAM120B, SIAH3, HOXC8, ANGPTL6, PSMA6, NDUFAF3, UBL4A, HOXC6, MPHOSPH8, SGCD, RBM26, CACNA2D1, LPIN1, KREMEN1, EFEMP2, GFRA1, GPR107, SRRD, NAA38, SLC52A2, PLEKHG2, TIE1, WNK3, PBX1, UBR4, GLIS3, TBL3, POLD2, YPEL1, LRATD2, RNF150, AGRN, HDAC9, TJP2, TMA16, TCTN3, TPBG, THBD, USP6NL, KRI1, MORF4L2, ZBTB22, RPS6KB2, PLSCR3, REV3L, UBXN6, ZNF438, NCOR2, PRUNE2, CHAF1A, NEURL4, PLEKHH3, CUL1, OSR1, KANK2, RNF41, ZNF140, CSNK1G3, PPP1R3F, EIF2AK1, SPCS3, SLC16A10, TET2, DVL1, DNMT3A, SLC50A1, ALKBH7, TNK1, SRGAP3, ABCC1, FKBP3, FAM3A, ZDHHC5, SUPT5H, SRGAP2, MEAK7, AMOTL1, ATP8A2, BLCAP

Column: 12864_2016_2365_MOESM8_ESM.xls-Co-localization_and_co-expressi-Symbol
Genes (21): KIAA0319, PSMA6, BEAN1, TWIST2, RPL18, AP3M2, HOXC11, STX4, DOK7, SMUG1, ANPEP, ARMCX2, RPS10, ZNF469, LDB1, RUBCNL, TNS1, STAT2, MEF2D, ALMS1, PPY
